Source: Rummagene, which extracts columns of genes from supplementary tables. Genes are given as human symbols even where the study used another organism, and not in the table's order.

Genes (21): UBQLN2, CFAP410, ANXA11, VCP, KIF5A, TBK1, EPHA4, SOD1, TUBA4A, VAPB, CCNF, FUS, NEK1, HNRNPA1, OPTN, CHCHD10, SCFD1, UNC13A, PFN1, TARDBP, HFE
Column: Table1.xlsx-Supplementary_Table_1-gene

Paper: PMC12161119
